Paper: PMC12662326
Source: Rummagene, which extracts columns of genes from supplementary tables. Genes are given as human symbols even where the study used another organism, and not in the table's order.

Column: medi-104-e45983.nxml-Table_1-Exposure; medi-104-e45983.nxml-Table_3-Exposure; medi-104-e45983.nxml-Table_5-Exposure
Genes (5): CD109, CPA3, BCAT1, CMYA5, CTSV

Column: medi-104-e45983.nxml-Table_2-Exposure; medi-104-e45983.nxml-Table_4-Exposure; medi-104-e45983.nxml-Table_6-Exposure
Genes (5): CD109, LOXL4, CTSV, LAMB3, CPA3
